Paper: PMC3066567
Gene lists read by software from the paper's tables and supplementary files (Rummagene). Names were converted to human gene symbols, whatever the organism studied; row order is not kept.

Column: nihms235278.nxml--Receptor
Caption: human ASM, with the TAS2R10, TAS2R14 and TAS2R31 subtypes being the most highly expressed (**Table 1**)  mRNA Expression of Bitter Taste Receptors in Human ASM CellsTAS2R10TAS2R14TAS2R31TAS2R5TAS2R4TAS2R19TAS2R3TAS2R20TAS2R45TAS2R50TAS2R30TAS2R9TAS2R13TAS2R42TAS2R46TAS2R1TAS2R8TAS2R39TAS2R43TAS2R7TAS2R40TAS2R16TAS2R38TAS2R41TAS2R60TAS1R1TAS1R2ADRB2ADORA1LTB4R
Genes (30): TAS2R14, TAS2R42, TAS2R5, TAS2R8, TAS2R50, TAS2R19, TAS2R7, TAS2R4, LTB4R, TAS2R41, TAS2R20, TAS2R39, TAS2R13, ADORA1, TAS2R16, TAS2R60, TAS2R3, TAS2R46, TAS1R2, TAS2R1, TAS2R31, TAS2R30, TAS2R10, TAS2R38, TAS2R43, TAS1R1, TAS2R9, TAS2R45, ADRB2, TAS2R40
